Paper: PMC4071455
Source: Rummagene, which extracts columns of genes from supplementary tables. Genes are given as human symbols even where the study used another organism, and not in the table's order.

Column: v1.xml-Table_2-Region
Genes (10): C6 C4A C9 C5 C3 C7 SUPT20H C2 C12orf57 PLAC8

Column: v1.xml-Table_3-Region
Genes (8): PPT2 MSH5 WHR1 BAG6 GPANK1 CLIC1 C6orf47 PRB3
